Gene lists read by software from the paper's tables and supplementary files (Rummagene). Names were converted to human gene symbols, whatever the organism studied; row order is not kept.

Genes (188): CD248 ZFY ARG2 SOCS3 TIPARP BCAT1 NSUN7 AK4 ANGPTL4 CCL4L2 TLE1 LMTK1 GPR42 PPBP PTCH2 EPOR B4GALT5 C17orf107 TIMP3 ERO1A EGR1 DLC1 EIF1AY ITPR1 MB21D2 PLEKHG2 AHSG NIBAN2 EGLN3 CAB39L PAPSS2 MT1M SERPINB9 GRAMD4 ADGRE2 SNAPC1 EGR3 ABHD5 KLF9 SDS ELL2 GPR146 CSF2RA ALDOC PHC2 SH3BP5 IL1RN CH25H ATF3 PDE4D CD83 DHCR7 PLPP3 DPEP3 RIN1 COXFA4L3 MAFF EPHB3 CLU MOB3B ATP1B3 RPS4Y1 PTGS2 CCL3 ACSL1 USP9Y ADM FGF9 PDE2A JAG1 THBS1 SLC11A1 CEP68 CD274 CXCL3 INHBA SPTLC3 MT3 UTY HCAR3 ADAMTS15 SLC2A3 AKAP12 SDC2 BCL2A1 FPR2 GNA12 FOSL2 TREM1 HIVEP2 CXCL1 TMEM140 UST MALT1 VDR FCGR2B TCAF2 IL1RAP ALPK3 ECE1 ZNF331 CD28 MXD1 FFAR3 S100A10 GK CHSY1 DOCK9 OSM TTR KDM5D CSRNP1 PDK1 CCL3L3 OR7E24 RAMP1 CCL20 CXCL8 DUSP4 MID1 KMO TFRC SIPA1L1 ADSS1 MIMS1 TP53INP2 LRRC32 CACNA1G CD80 ZHX2 CHRNE ITGAX SLC16A10 NUPR1 SPP1 RAPGEF1 ADTRP LGALS9B RGMA CCL4 APBB3 SEMA4C EAF1 DDX3Y PF4 C11orf96 SPRY1 NFIL3 BNIP3 CXCR4 CXCL2 SBNO2 EGR2 NOD2 IER3 CASP9 PPP1R3B SLC16A3 UBXN2B VAV2 NR4A3 SLC25A19 AMBP ZNF184 ISG20 FLT1 SYN1 TNFAIP3 CD72 GABARAPL1 MMP19 PIF1 AFP GALR2 ACKR3 SORBS1 CHST2 HES4 IL6 HILPDA DNMBP HK2 GPER1 FGF23 IL1B ESYT2 TGIF1 FGB
Column: EMS151900-supplement-Figure_2_Source_Data.xlsx-Kupffer_pairwise_DEG-Unnamed_12

Genes (821): LIG3 CLUH GAS2L1 CCDC51 MNDA CMPK2 SAC3D1 POP5 NR2C2AP MON1A NUDT6 ALPK1 PIP4K2B COA7 SPRTN BTN2A2 CPED1 ETAA1 WDR75 PAK1 UTP25 RPP14 HECTD3 RNF135 ASB13 GPATCH4 POLR1C TRMT6 IRF1 KCNMB1 AP4B1 MTFR1 MCAT RCL1 PGAP3 TMEM129 TBC1D13 ELAC1 TMEM229B ADAP2 ELMOD3 CIITA DOK3 ACCS KLHL22 NOP2 IL15 SENP8 ZNF605 PRADC1 RIPOR2 VASH1 KICS2 METTL25 PAOX LACTB2 SUCNR1 KCNJ2 DHX37 PSEN2 DOHH TNFSF13 MTRES1 KCNJ10 POC5 CLN6 CMKLR1 PRMT3 TEFM NDUFAF4 CDKN2B RMDN2 GBP5 ARHGAP1 TRIM66 CISD3 FEZ1 TUBGCP5 KRT19 GPR155 SETBP1 THNSL2 FBXO45 TIPE1 PRKCD LTO1 ZKSCAN4 HOMER3 MYBBP1A WDR4 SLC26A2 ALCAM PDIK1L MEF2A SRGAP3 UBE3D P2RY12 TMEM119 ANKAR ABCD3 MRTO4 NSUN5 TTLL3 TXNIP TRIM14 ARHGEF11 ANKS3 MS4A4E YWHAH HIVEP3 DIS3L ZGLP1 PALB2 FSAF1 STING1 RCN3 DPH1 CPT2 B3GNT8 TRMT13 PAQR4 PUS1 GTPBP4 SCRN2 LIMK1 RXYLT1 BLCAP SERPINF1 TCIM RNF166 LRATD2 FEN1 NFKBIE HDAC9 LDLRAP1 LRRC4 NPIPB9 GPATCH1 WWP1 TMEM150B ZNF32 SLC25A35 SAMD9L CD200R1 BYSL SULT1C2 DCTPP1 PGBD1 DCBLD2 SLC36A1 HVCN1 LRRC27 ZDHHC1 MSH2 EEF2KMT PDK2 ENC1 EHD1 PTER PPRC1 ERCC4 SHLD2 ZNF583 DNAJA3 HLA-DQA1 CARD9 TFB1M GIMAP1 ALDH1A1 GUCY1A1 TTC31 SH2B2 AP3M2 ZNF718 ITFG2 RFC4 AIRIM CDK6 TMEM86A ANKRD52 SKP2 NFATC3 SH2B1 PHOSPHO1 FAM174B NDRG2 ESRRG ARL6IP5 TPPP3 SUSD3 PLAU PIGV TASOR2 MTCL2 FZD5 USP5 ADORA1 ZDHHC14 ACSL6 FANCF OSBPL1A TRMT61A PDLIM2 FOXRED2 TRAPPC6A BCDIN3D LRRK1 ACVR2A OSBPL6 SIRAL1 RAD51D SURF6 ZXDC SLC14A1 CFH ZDHHC18 TAMM41 TFCP2L1 JUP SARM1 PPIL2 MBLAC2 MRPS28 OSBP2 TMEM250 BATF3 RHD MAP3K5 FMNL3 TFAM ADGRE1 HPS6 KCNK13 TLX1 ARHGEF40 QNG1 LACC1 TTF2 MIS18A FAM110A METTL18 NOP16 CYP2S1 PIGM RASL11A MAML3 SMAD6 RPS6KA4 LRRC14 NME6 NAA40 CAD ARRB1 SLC46A1 SLAMF6 RGS19 NAA25 FLAD1 GPBAR1 METTL27 CAMK2G ZNHIT6 GPAM VPREB3 CASP6 ZNF346 SYNE3 PDCD11 RNF125 DHX33 PPAT SMYD5 TMEM106A NUDT15 LSG1 TRAF2 BLNK FKBP1C RSAD2 MAP3K11 GCNT1 ZNF552 POLR1B DAGLA PFKFB2 LXN PWWP2B MYC UQCC4 C19orf12 OTULINL BIRC7 FAM217B ENTR1 SCRN3 ARHGAP30 PRR12 TMEM138 TRIM58 PRELID3A CBL MRPL3 FCGR3B SCAI SPRY2 KLF16 MSANTD4 MED22 PYGO2 SLC1A5 FAM3B HEMK2 PPARGC1B TRIM47 SANBR POU2F2 LMO4 GCLC CHAMP1 POMC LPAR5 ELF5 IFRD2 OSGEPL1 ZNF559 WDR43 LHFPL2 TMEM192 TPM1 PMM2 UNC5B CTPS1 GSTZ1 ZNF302 FMN1 SCYL3 RTL10 KIAA0930 SASH3 USP13 PIK3CD USP45 TST CNPY4 DUSP7 BAG5 SWSAP1 TMEM186 AMOTL1 HECTD2 JDP2 GSDMA RGS12 MPHOSPH10 KCNK6 COPG2 TMEM273 COQ8A MGLL MRPL4 TELO2 USF1 MYLK4 CEACAM4 PPIL1 PLA2G15 COQ3 RAB40B SAP25 AMOT ARHGAP15 GSAP RESF1 ZNF691 IMPACT STOX2 MTERF1 AHDC1 FADD ZNF195 EXOG STOML1 EXOC3L4 GSTM1 DPH2 ZNF100 CROT LPAR1 PHETA1 TRMT5 LRP3 EHD4 CEBPA NUFIP1 SLC30A1 SPSB2 KRABD3 MEMO1 JAK2 OSCAR TMEM168 PHLPP2 SLC27A4 FAM43A KCTD5 ARHGAP27 ST6GAL1 CREB3L2 IGF1 FUT8 FAM117B TRDN FAM89B MYO18A PLA2G4A GSPT2 RRS1 P2RY6 TRNP1 DHRS4 MAP3K14 DHFR2 SKIDA1 EXOSC5 MEGF8 ZNF503 BLTP3A ZC3H8 PTAFR CYP4V2 IKBKE CLEC11A RAB3IL1 SHQ1 EHMT2 TDRKH CCDC137 GNL3L RIPOR1 ARRDC4 CHST13 SIMC1 NYNRIN TMEM132E TSPO MTNAP1 POLR1A DENND2D NLN SLC25A12 SLC7A6 MTMR14 ITPRIPL2 PCDH12 INPP4B GIMAP8 ZNF75A CCND1 GATD1 KANK2 GIMAP5 CEP78 FGD2 STARD8 KLF13 PON2 RPP25 METTL2A GAR1 TRAPPC3L LTV1 FAM78A SLC4A8 ZNF717 ARMC6 DLGAP2 RIOK1 NCKAP5L URGCP VARS2 APOL3 SPATC1L IRF5 DCAF13 L3HYPDH HRH1 FBLIM1 GRIP1 TCHH TMT1B SRM B3GALT6 CCDC170 C3 TRIM65 TECPR1 TRANK1 TBC1D16 GIMAP6 ZCCHC24 MOCS3 TTC5 ENDOV TFAP4 TLR8 WDR36 TGIF2 TGFBRAP1 TCEA3 ZMAT1 PEX6 KLF12 METAP1D TFB2M GSTM2 SUOX GDAP1 ATPSCKMT SPECC1 AIMP2 NOL9 SMIM29 DIP2C BICD1 ZNF366 KCNN3 MTAP TRUB2 MTMR10 ULK2 DDIAS TRIM21 TSPAN33 TMA16 CCDC141 ZNF689 ADISSP GART NOP14 OXLD1 TMTC1 GSE1 NOTCH1 SGK3 RRP1B ISOC2 SRFBP1 MGA CAMKK2 INTS7 PANK1 FAM169A MYOF KRT1 SOWAHD CHADL CALHM2 MGME1 H2BC15 NACC2 SYTL2 THEM6 PRAM1 AP1AR FICD ABCC5 CLEC12A TSLIG3A ZNF33B OSBPL11 PRMT7 GCSAM IRAG1 PUS7 PRKX MXD4 DGCR8 MTFMT SCFD2 ITGA4 LRRCC1 RASA4 DGLUCY PRR4 ARV1 TEP1 PRMT6 RBMS3 FGD6 SOBP ANKRD50 WDR12 TRIM56 TXNRD3 P2RX7 CAPRIN2 UTP20 THRA SESN3 P2RY13 UTP15 KBTBD7 NUDCD1 DYRK2 SIRPB1 ABHD11 IPCEF1 ADRB2 KDM4A DSN1 ZNF573 AKAP7 RASD1 HRH2 C2CD2L MAP2K6 CCDC77 TANGO6 ZNF593 CDR2 GGACT ALG14 ERAP2 LTB RDH13 EFNB1 TCL1A RRP15 CTBP2 SPRED1 SLC2A8 ABCE1 DUSP23 FAM53B ACAD10 KIF20B HLA-DQB2 NRROS RBM45 CLEC4A ASCL2 GTPBP3 SYT1 TRMT10A SDF2L1 TRAPPC14 EEIG1 PARP12 DHX57 METTL2B TTN MCM9 ORC6 RUFY3 PAQR8 NAPEPLD PALD1 SMO CYP2U1 HLA-DOA SLC25A45 PLEKHO2 LDAH HENMT1 SCAMP5 RTN4IP1 MLYCD PRKAR2B AMPD3 AFF3 TFEB TSPAN32 DBP IGFBP4 NIFK SMIM5 SIRAL2 RHPN2 PSMG4 IDUA MTERF2 BRIX1 LPXN DEPTOR PMS1 DISC1 PNMA8B ATR NOM1 FBN2 OSBPL3 CARD14 ANAPC7 C8orf82 WDR3 TTLL12 RRP9 DMPK CASS4 PUM3 GDPD1 NOL12 JMJD4 TPGS1 RAB32 CXorf38 PGA3 POLA2 GULP1 NOC3L METTL1 ARHGAP17 LMO2 PLEKHJ1 TMEM220 MCM3 MDFIC SPIC YAE1 PDP1 TIPE2 NFIX EIF3C MPV17L2 ELP6 SLFN12 E2F6 RTP4 NLRX1 MACIR SLFN5 F8A1 NUP107 JRK DGKZ SLC20A1 NAPSA CDS1 GTF3C2 ETV5 FAN1 DDX20 KLHDC4 PRR11 APOL2 MAK16 ANKRD13D KBTBD12 ZNF320 CALHM5 CD79A RPS6KC1 CD40 TRMT61B HLCS BCAR3 LIMCH1 L3MBTL2 ZNF618 MTSS2 TNFRSF25 HLA-DQB1 POLR3H NCOA5 SPHK2 ANK3 DDX11 TCF7L1 ADAT1 MRPS17 ZNF641 FHOD1 PID1 RCN1 PUDP UBIAD1 LYPLAL1 PLAAT3 RNF14 TOE1 RHOBTB1 POLR1G COX18 TIGAR RYR1 TRIM6 GNPDA1 ZMAT3 NAT9 RBM43 IGSF10 EBNA1BP2 CARF P2RY1 ZNF174 KNOP1 GRWD1 METTL3 MAGI1 NTHL1 ZNF512 PLD4 GIMAP7 SAMD4A DOLK PER3 MTX3 TAB1 TTC4 ECE2 NIP7 DHX35 FBXO44 AP5S1 CGAS ZNF789 RAB39A FLVCR1 CYB561A3 SNX11 ESPN
Column: EMS151900-supplement-Figure_2_Source_Data.xlsx-Kupffer_pairwise_DEG-Unnamed_18

Genes (97): KCNE1 THBS1 SH3PXD2B RNASE2 SAP30 APOH FCGR1A ORM1 BRSK1 APCS IL1R2 HES4 ANPEP ITIH3 NCR3LG1 SLAMF8 AREG GC CXCL1 SERPINA1 B3GNT7 H3-5 AMBP SLC1A3 VTN EMP1 C1S ALDH1A1 FGL1 ORM2 JCHAIN CLEC4E CA1 NFIL3 VCAN CLU APOA1 CP PHLDA2 HPX SAA1 AGT RBP4 SELENOM FGG SLCO4A1 NNMT FGA COXFA4L3 ADGRE2 SERPINB9 ADH1B S100A12 DHCR24 S100A8 C1R F13A1 C9 EMP2 HP OLR1 C3 EGR2 FGB NUPR1 SAA2 CSTA ANKRD22 MT1X CXCL3 FGR SPINK1 EREG CA2 MAT1A EGR3 CYP2C8 FCN1 TNFAIP3 ALOX15B ZBTB16 CCL20 CYP2E1 DAAM2 TF CES1 ST14 CD2 MGST1 IL32 GPR82 A1BG AZGP1 CCL18 CRP BCL2A1 CXCL2
Column: EMS151900-supplement-Figure_2_Source_Data.xlsx-Kupffer_pairwise_DEG-Unnamed_30

Genes (372): SLC30A10 PUDP GUCA2A CCDC110 MMP1 NHLH1 IFT88 NOP14 FBXO31 DRD4 LCLAT1 NECTIN1 TGDS ZNF324B PALM3 CD82 CTXN2 MATN3 SLC61A1 HPCAL1 CNFN ZNF765 GRAMD4 ZYX LRRC74B MCM6 HMGCS2 WFDC2 GNPTG PLEKHN1 SLC38A9 PDLIM3 ARRB2 ESCO2 RIMKLA RUNDC3B PIERCE2 SNORC SLF2 SLK WDFY2 FAXC VSIG1 EGLN1 FAM161B C22orf31 MALT1 NLRP12 CCT5 TRAM2 NTNG2 SESN2 UNC5CL SEZ6L2 UBE4A CCDC51 HILPDA CSH1 NFIL3 UBL3 NUCB2 ZNF497 MOGAT1 CEP250 TCAF2 PLAGL2 CYP1B1 ANXA13 SPECC1L GRK2 LPIN3 ZDHHC24 UGT1A6 INHA AXDND1 LIG1 CLDN9 H2AJ DNTTIP1 USP31 INKA2 ABHD2 GTF3C5 CFAP44 ACTR6 ZNF180 PMPCB NPB CSTA TBC1D8B EPPK1 CHML TCF19 PKD1L3 TMEM184B MAPK4 SLC16A6 ATXN3 C9orf153 PIP5KL1 ZNF37A NCF1 SERPINB1 FAM234A PPFIA4 CHRNB4 TRIM17 RFC5 NFX1 FMN2 CCDC82 KIF11 SLC26A11 NUMA1 TNFAIP1 ATOH8 THAP1 SAA1 ZNF622 ARHGAP32 BEX2 NCKIPSD CSTF2 TDO2 JOSD1 LDLRAD1 ZNF205 IL7R SRF GRB7 PLGRKT CDH6 NNAT BORCS6 EIF3CL PLPP2 ZBTB25 RAB33B RRP1 ADPRM TAS2R10 CYP7A1 FXYD3 LHFPL4 ACYP1 STX12 LAMA3 FKBP4 PDHB CYP1A2 SRR PLAAT4 DRC2 EME1 AATF CLCN7 FPR3 GID4 FAM111B SAYSD1 VWCE CENPQ DCAF6 SYT11 ZNF48 ACD FREM2 DNAL4 OSER1 SRCIN1 GPC4 CD7 BRD3OS SMIM24 KDM4C UTP4 FBN1 ZMAT3 MPP3 GAR1 LSS IFT46 ATOSA MT-ND4L HIBCH IFI6 TAS2R31 SUCLG1 SLC11A2 APP KLC3 OSBPL2 C17orf107 HHIP ARL14 RDH13 GDI1 H1-2 CEBPB POLK CENPM ESS2 TPRN ZNF524 GOLGA5 PTPRM DAXX POLD4 NPTX1 DAG1 RGMA EPM2AIP1 PHF7 CDC14B ZNF493 MARF1 ATL3 INHBB CAVIN1 SH3BP4 SPRN ID2 R3HDM4 EID2B GOT1 FZD3 STK38 UBE2T LIFR ZNF670 TPBGL CREG2 LIMA1 XRN1 BRCA2 SEMA3G REC8 CETP FRY BMP4 TICRR SLC2A2 NIPSNAP2 PGAP2 SFRP4 TONSL LMBR1L SNRPA NEB SPAAR USP37 HECW1 GINS2 TMEM217 RTBDN TBC1D2 COL4A1 BROX ZNF800 SCARF2 RAP1B NIN PRRX2 HBS1L NCOA3 RSPH1 BRF2 BICDL1 TRIP4 CALY PCM1 DNAJB13 TMEM255A STARD3 TNK1 SYT5 RAB11FIP1 LYZL2 CYP2C19 ALDH8A1 H2BC15 TMEM145 ARFIP1 OSGEPL1 ENTREP3 AXIN2 IFI35 ADRA1D ZNF503 TRIM54 SLC9B1 HEPACAM VTI1A UCP1 INHBA TCN1 AQP9 EVI2B CYTH1 ATP6V1C1 SERP2 GNAZ NEK5 NPIPB7 GGN TBC1D9B KLHDC8B LIF SLC25A42 DTL SPINT1 C19orf38 NAT8 MLX CPAMD8 NKD1 SYT8 GNA13 PCP2 CRKL ELOVL3 WDR97 FOXP4 ROM1 TYK2 ATP2C1 RAC3 PHTF2 SLC9A5 SLAIN2 TG CGRRF1 ZNF669 CD2AP PELO SUPT7L TRPC1 TLCD2 THEM6 CENPA ZNF107 SHC2 NAGK STIM1 MAP6D1 ARRDC1 IMPDH1 FANCA DOC2A PNPLA6 POLA2 CCDC28B RETREG3 FAAH MCM4 FAM131C CDCA4 AMPD2 PIGZ ZNF821 KRTDAP KRT7 KIRREL2 KYAT1 MZF1 TEX19 LRP2BP GNMT POLR1C SUCNR1 WBP1L CCT7
Column: EMS151900-supplement-Figure_4_Source_Data.xlsx-HBO_DEG_comparison_to_primary-DEG_analyses

Genes (629): CHRNA10 KIAA1958 WDR77 CHP2 POU3F1 MEX3D RPL35A PHF23 PKIB POLR2A ARL8B CDCA4 ATOH8 TPM1 GGN CDC6 SERTAD2 TMEM51 LRRC37A NPPB NSA2 PCK1 DYRK1A LEMD3 ZYX MT-ND4 PPFIA4 VEZF1 WFDC2 HCFC1 PM20D2 SYT5 TRH TAS2R31 OSGEPL1 ZNF701 ADNP2 C1QTNF12 SAMD4B PNO1 AGO4 TCIM DCUN1D4 COL2A1 AKR1C4 PHKB ZBTB38 LMF1 ORM2 TDO2 TTI2 MPC1 DMAC2L SS18 RACGAP1 ANGPTL3 ADH1A EIF4A1 HINT3 USP53 SSR3 NUCLEOLIN RPL39 DVL2 HMGN2 BCL7C CIDEC SERBP1 CHEK1 MBD2 DNAJC21 SAMTOR GREM1 LRRC75A TNPO3 CYP1A1 BEX1 BRWD1 CEP295 PAK4 NFATC2IP SAMD10 GATAD2A CCNG2 SPATS2L CDKL3 PKP2 VWCE HSPA4L TMEM109 SMIM13 TEX19 TRIM10 ARAP1 ABCC3 HDAC11 NQO1 SNORC MCM3 XIAP XKRX TSPYL5 SLC7A9 UROC1 MKNK1 PLAGL2 NFIA TG DDX49 PUDP DTX2 ORM1 SPATA20 SLC41A2 HNRNPLL PLS1 RPS28 GNAT2 OSER1 KBTBD7 LYSET MDFI PFKFB1 HMGCR GOT2 DSN1 METTL4 G6PD SBNO1 DIPK2A LIX1L SLF1 CFAP300 HGS ZNF837 NME1 VPS13C ZNF133 PIK3C2A GTF2F1 AQP9 PFKFB4 SLC13A3 APOBEC3H MIOX MAST3 C8G UBE3C C22orf31 ZC4H2 KLC3 SYNE2 F8A3 METTL25B FXYD2 RGMA TMEM135 PLEK2 CD72 DRAM1 GOLGA5 SFRP4 RRP36 PSME3IP1 CDON ZNF302 IRAK1 ITPKA RPL37 KLRC2 GAA FBXL4 BEX4 ZBTB18 FABP5 TAF8 GPN2 ENTPD2 SLC22A7 NRCAM NSF SELENOM TPBGL F8 QNG1 CHIC1 MATN3 ING2 UBXN4 SPPL3 FBP1 EFNA3 PPP1R15B TMEM131 SLC7A10 TEX15 ICAM5 HSP90B1 MAP3K8 PGAP6 LRCH3 GPRIN1 PIGR ETS2 FAM131C ABCB1 FXYD3 CAMTA1 EIF5A2 HPS3 NDUFAF3 DEPDC5 CDCA2 NUMB DNAJB13 ZFP64 RDH13 GPC4 RPL37A GTF3C6 MTAP ROMO1 SEC61B ARIH1 LDHAL6A CLDN9 ANP32A GPR176 NFIL3 PLEKHN1 TXNDC15 SIRT6 MRPL41 MAP9 ZNF19 BRD3OS MAPKBP1 POLA2 NUMA1 RHOXF1 MT-ATP6 MTMR4 PIGA ABCC2 PTPRM MGST2 DDX19B WSB2 TMEM184B ZBTB20 TMEM38B PUM3 MANF GPT IQGAP2 NFKB1 PDCL3 SESTD1 MAPK13 S100A13 RPL39L CDH16 RFX7 UQCC4 ORC6 MRPS26 CLDN15 PDE4DIP OTUD4 GDPGP1 ARHGEF33 GSTA4 TSSK3 UHRF1 NUTF2 CCDC82 MTMR7 NGLY1 REEP4 HAP1 SEMA4B ARFRP1 ELOVL3 GLI1 DNAJC30 GNMT CARM1 CDCA7 TKFC RHPN2 PRIM1 NISCH ZBTB22 TYROBP CBFB TMCC1 MLXIP GRIA3 FARP2 NPHP4 NF2 PDIA6 ZMIZ1 PIM1 PDGFRL ZBTB1 ACY3 TMEM14C PRAF2 RNF32 FRMD4B TRPC1 SLC71A1 MED9 CDKN2B PCSK5 CAPN12 PPP1R13L SPAG4 APOA5 LONRF1 CHD1 BMP1 RAB33A PALLD TRMT1L WDR54 CCDC110 SCPEP1 E2F1 NCAPD3 TXNDC12 H1-2 GDF15 CYP1A2 INSC SLC16A6 CCDC146 B9D2 ERO1A DNAL4 MED13 UBQLN2 HSPA1L RHOU FAT1 GNE TFR2 NME6 DAG1 OSBPL2 PRRX2 PHLDA3 TUBE1 NPTX1 GPI GOLGA3 SLC16A3 FKBP7 ST3GAL5 PRSS2 ARFGEF2 DNAJC16 NAT8 SLC25A10 PPME1 UHRF2 NIPSNAP3A ALG14 RBM3 RNF187 USP44 RIN1 CYP1B1 ZDHHC24 NDUFB3 TRPM7 AKR7A3 ZNF503 MT-ND4L BORCS6 EIF2B1 ZNF836 TYMS RPL34 CREB3L2 ATF7 ZDHHC7 PHTF2 CYP7A1 NOPCHAP1 NYNRIN GLYATL1 PHGDH TOP2B H2BC21 FAS BDKRB2 ELOC PPP6R3 PRDM16 BCL2L13 AOC1 APOL1 ABLIM3 LAMTOR3 ODF2L TTC39A RILPL2 MMS19 TXNDC16 ATP13A1 ANK1 PUSL1 LAMC1 MTHFR TBX19 RALGAPB RPS29 LNX2 LMBR1L RAB20 SLC25A44 ABHD5 TIMM17A CALY STIM1 PROC GCN1 CHDH INSIG2 CATIP KDM2A TRIM17 CDC25B IPO5 GRAMD4 GTSE1 GID4 RPL41 TENT4A GBP2 PDCL PFKP RNF4 NACAD HSF4 HDAC8 COQ9 SLC26A6 TMEM140 RORC CDC34 NTNG2 WDR5 GLUD2 DRD4 ETFA BRSK2 TRIM59 INHA DOC2A PRPF39 CABYR CRY2 NUDT6 RRAD ARFGAP1 BICDL1 PFKFB3 ZBTB26 MPP2 RNF11 NUCKS1 ZC3H6 ALG1 FBXO24 GLDC DYNLT2B PSMA2 TRIM37 CDS2 ADM2 ZFP14 KRT7 PTK7 AOX1 HAPLN3 CALCRL CDCA5 C20orf202 RAB26 TIGD3 RIDA CEP15 CKB ING1 MAPK4 PNPLA2 FTCD UPK2 SOS1 GMCL1 ZNF513 RXRB CAB39 EXT2 RGS13 WDR97 SUCLG1 PEAK1 VTN C4BPB PKM ATG16L2 ST3GAL3 CRKL UGT1A6 NME1-NME2 ZBTB40 CHMP3 TMEM45B HLF GM2A DCK TNC TPX2 MMP1 TNFRSF18 ZNF318 FHL3 NFE2L1 HMOX1 NACC2 ALDH1L2 KIF14 MGLL GPR157 VSIG1 MAL2 RRM2 DIO1 LRRC24 ANGPTL8 C15orf62 HABP4 REC8 UHMK1 TUBB2A CAMSAP2 AGPAT5 TNK1 LIPC SETBP1 FEM1B ODAM RNF24 NKD1 NRM CNTNAP2 MBTPS2 RELN LATS1 SUN2 RRBP1 MCM4 CNN2 EEPD1 NDRG1 MAP3K1 MYL5 PTPN2 ZNF267 SMLR1 ANAPC13 ADNP ARL14 ADGRL2 DLD FBXO2 NPRL2 AP1M2 CLUL1 MRPL34 LCMT1 MTIF3 RPL17 RPS27 ATP8B1 MRPS17 SAA2 P4HA2 POP4 PKD1L3 KCMF1 GC RBM12 NEDD4L ALPK3 LCLAT1 EPPK1 TMEM63B FST PLGRKT PRIM2 ERBB2 FUBP1 ARL13B EIF5 LIN7A EGLN1 CES1 ASF1B PACSIN3 CHD6 TRIB3 FAM241A TRABD POFUT2 MAP6D1 FKBP1A PCSK1N SH2B1 ESYT2 YLPM1 PALM2AKAP2 RCCD1 TP53INP2 OSGIN1
Column: EMS151900-supplement-Figure_4_Source_Data.xlsx-HBO_DEG_comparison_to_primary-Unnamed_12

Genes (287): GK NPPB DRC2 IQGAP2 SEC14L2 ALDH1L2 POLD4 CYP2C19 PLPP2 SHISA4 GAB1 ARL14 MGST2 HLA-DQA1 CCDC110 TRIM17 RORC CCER2 FSD2 C6orf136 PCP2 FLCN AJM1 APOL1 ABHD14A TNS1 SMPDL3B TBX19 ADIRF FXYD2 LDHAL6A UBXN6 ALG1 PCOLCE2 IL18 UGT1A6 MAPK13 TCN1 SLC6A11 CNNM1 TUBG1 RGS9 SLC9B1 B3GNT9 PLAAT2 LRRC74B TCEAL8 KRTCAP2 TNNT2 HAUS5 NDUFB4 EPS8L1 NUDT18 H2BC11 ZNF266 C6orf89 VSIG1 GMDS POP4 TTC21A FAS H2BC26 CYP1A2 C4B STK40 TMEM145 CENPM WDFY2 NDUFB1 TCP11L2 GMFG CFH VMA22 LAMB2 CREG2 CIMAP3 TMEM187 FKBP1B LMTK3 HAS3 DCK ZNF32 ANP32B TIMM8B PGM2L1 NXPH4 RNF183 TXNDC12 MRPS26 GBP2 FXYD3 RELA NFKBID RTBDN H2BC15 MXD3 KLC3 GJA4 HS6ST1 IL4I1 RGS13 THEM4 NFIA LYZL2 ZNF235 CEBPE SETD1A SPAG4 ATP6V0C TM7SF3 MID1IP1 TLCD2 RNASE3 CACNB1 HPS1 SYT5 RPF1 FILIP1L EIF3CL PAIP2B PXDC1 SCNN1A SOWAHD DOC2A ADRA1D TLX1 ZSWIM8 SFRP4 CUZD1 NEDD9 RIMKLA ICAM5 ASCC2 PPM1J RPP30 CHP2 PTPRK CALCB SSRP1 ENTPD2 ARG2 FAM234A C4A UTP3 CALCOCO1 C22orf31 ZNF2 AREG C4orf33 RHBDL1 RGMA HBP1 CHRNA10 TGDS CMTM2 VLDLR AFM DNTTIP2 TRIM54 HR PKD1L3 ING1 SUGCT METTL25B PTGER2 ZNF385C ZNF862 CYC1 ANGPTL4 ASIC4 BPNT1 LDLRAD1 TFB2M TRADD TKFC GADD45A COL12A1 KRTDAP INTS14 SEC22C PNCK GPC4 USP19 EIF4A1 SUPT3H UBE2C MYO1D AQP9 H4C8 PLEKHN1 DCAF8 MMP1 BICDL1 KLRC1 SAA2 BTBD1 CDKN1A TEF GNB5 C18orf32 TCP11 KIF5C SDK1 SPRN KLRC2 FAM131C EPS8L2 ZNF524 PSME3IP1 P4HTM NDUFB3 NF2 DEGS2 KIRREL2 TIMM10 CLUL1 MAP9 SUPT7L INHA CCL3L3 IER3 DPP3 HMGN5 POLR3D ABHD12 LIF BEX4 L3MBTL4 GLYCTK THEM6 IL32 CYP7A1 TUBE1 FGF11 TMEM150B AQP11 INHBA CALY TTYH1 MED6 NPAS2 ZNF708 SGMS1 RAB3B CYB561D2 PET100 DNAJB13 MR1 INHBB CCDC190 SYCE3 MOGS GCNT4 GOT2 TMEM59L RPL37A TRIM31 CCDC124 CYP1B1 TNFRSF18 GSTA4 LHFPL4 TIPARP SSB CLN5 LACTB RIT1 MTMR4 UBR4 PRXL2B HSF4 HNRNPM RAPH1 APOBEC3H NDUFA1 TGM2 FXYD7 CDCA5 CKLF-CMTM1 PAFAH1B3 CCL28 SLC25A6 HEY2 OSTC NDUFA3 CLDN9 TIFA
Column: EMS151900-supplement-Figure_4_Source_Data.xlsx-HBO_DEG_comparison_to_primary-Unnamed_24

Paper: PMC7617064 (part 10 of 20)
